Paper: PMC7987976
Source: Rummagene, which extracts columns of genes from supplementary tables. Genes are given as human symbols even where the study used another organism, and not in the table's order.

Column: 42003_2021_1912_MOESM4_ESM.xlsx-VIVO_L_vs_VIVO_E_only_degs_stri-Unnamed_1
Caption: cells that were tail vein dosed and grown in the lungs of mice for 2**1**  Supplementary Data 1
Genes (98): A2M, ABCA6, ABCC9, ADAMTS18, AGTR1, ANGPTL4, APCDD1L, APOD, ART3, BASP1, CACNA1B, CALB1, CAMK1D, CCL24, CCL26, CD200, CDA, CDH19, CMPK2, CNTN1, CSGALNACT1, CXCL10, CXCL11, CYP26B1, DCN, DCT, DMKN, EBF2, EPSTI1, ERBB3, FAM135B, FAM20A, FLRT2, FOLH1, FOXS1, FPR1, FRMD3, G0S2, GPC4, HAS1, HHIP, HMCN1, HMGCS2, HSD11B1, HSH2D, IFI44L, IFIT1, IFIT2, IFIT3, IFITM1, IFNB1, IFNL1, IL16, IL33R, ISG15, ITGA9, ITIH6, JAK3, KRT5, KRT81, LCP2, LDB2, LOXL1, LPL, LRFN5, MAMDC2, MEGF10, MPZL3, NOS1, NOX5, NRXN1, OAS1, OAS2, PELI2, PLAAT5, PPP2R2B, PROM1, RHCG, RTN1, RXRG, SACK1A, SBSN, SCARA5, SESN3, SGCD, SLC24A3, SOX8, SPANXB1, SPON2, SPP1, SPTSSB, TENM2, TESC, TMPRSS15, TREM1, TRPA1, VIT, XAF1
